Paper: PMC11662432
Source: Rummagene, which extracts columns of genes from supplementary tables. Genes are given as human symbols even where the study used another organism, and not in the table's order.

Column: 40478_2024_1882_MOESM1_ESM.docx-2-Identified_genes_in_patients_with_congenital_myopathies
Genes (11): STAC3 ACTA1 MYO18B MTM1 ASCC1 LMOD3 NEB RYR1 DNM2 KLHL40 TTN

Column: 40478_2024_1882_MOESM1_ESM.docx-3-Identified_genes_in_patients_with_metabolic_myopathies
Genes (31): MT-ND3 TRNT1 TWNK TMEM70 RTN4IP1 NDUFAF6 FOXG1 ECHS1 NDUFS4 MTO1 FBXL4 CLPB RARS2 MT-ATP6 MT-ND5 ACO2 VARS2 TAFAZZIN NDUFV1 NDUFA11 PPA2 LARS1 PNPT1 PNPO PSAP RRM2B PDHA1 SCN1A GAA GFM1 NDUFS1
